Paper: PMC9278645
Source: Rummagene, which extracts columns of genes from supplementary tables. Genes are given as human symbols even where the study used another organism, and not in the table's order.

Column: v1.xml-Table_2-Unnamed_1
Genes (6): CCR3 FOXP3 GFAP MUC1 PRG2 SELL

Column: v1.xml-Table_2-Unnamed_3
Genes (9): CD19 CD274 CD4 CD8A CXCR3 EPCAM FAP MPO THBD
